Paper: PMC13642358
Source: Rummagene, which extracts columns of genes from supplementary tables. Genes are given as human symbols even where the study used another organism, and not in the table's order.

Column: 41419_2026_9111_MOESM1_ESM.docx-2-Gene
Genes (15): ACTB, ACVR1, ACVR1B, BMP7, BMPR1A, BMPR2, HLA-G, ITGA5, MMP14, MMP2, SMAD2, SMAD3, SMAD4, TGFBR1, TGM2
